Source: Rummagene, which extracts columns of genes from supplementary tables. Genes are given as human symbols even where the study used another organism, and not in the table's order.

Genes (10): ARHGEF9, CD44, CDC42, FGFR1, INPP5D, MYO5A, NUMA1, NUP93, TUBB4B, USP5
Column: ao1c05827.nxml--HUB_genes
Caption: acetylation or deacetylation patterns of CREB1 and HINFP to minimize AD and PD progression (**Table 4**)  List of Common Crucial Lysine Residues in CREB1 and HINFPinteractorSIRT7HDAC1SIRT1HDAC6

Paper: PMC8717564
